Gene lists read by software from the paper's tables and supplementary files (Rummagene). Names were converted to human gene symbols, whatever the organism studied; row order is not kept.

Genes (673): KIF4A ACOT7 PDHA2 SYT10 NUMB PPP2R1A CDK2 SULT1C2 HDAC1 SEC23A RMI1 BIRC2 MAN1B1 ELL ATP4A CASC3 CUL3 MAOB TP53I3 LHPP RPS13 CCNH MAPRE1 IFT25 PIK3CA NMNAT3 GRIN2B RPL34 IFNA10 MEAF6 ALOX5AP HSP90AA1 FBXW4 PDX1 MAPK11 XPO1 MAML2 CDK1 MYL9 FGF3 PPP1CB DEFB129 GFRA3 IRS2 GRIN2D GNG4 GNB1 TNRC6B DERL3 UBE2I CTNNA1 CUL5 IKBKB SLC16A1 FCER2 CAMK2D NDUFAF4 SOD1 GNG5 TUBG2 ITPR2 NDC80 PAK1 ST3GAL5 CD28 POLR2H JUN CCL22 CYB5R3 SAMM50 TRPM8 DNAJB6 SRSF4 GALNT6 GNGT2 MBD3 NCEH1 RPS12 LDHB SDR9C7 MGAT2 VTA1 ACP3 EHD2 SERPINE1 UCKL1 XRN2 ESYT1 MARS2 PRKACA SMARCD3 MMP2 TUBB6 ACAN KCTD1 SLC35D2 ACSL1 CEMIP IL1B CPLX1 EPHB2 FADD ACTB ABL1 LHB PSMA2 KIFAP3 PSMC6 SCN11A NEDD4L TNFAIP3 KCNJ9 NUP214 ADAM17 BARD1 ZW10 GCG POLR3C H2BC13 VAV2 IFNL1 TERF2 RNF103 SLC30A3 B3GALT4 SEC24A H3-3B QKI TULP3 MTREX B3GNT2 PLA2G6 NBN PSMD8 DRD3 THBS1 SPG7 POLR2B ITPR3 CUL1 FARSA USP8 ERCC3 RHOA NCBP2 CNOT1 ARCN1 POLQ PMVK TNFRSF1B POLE CCT2 IDH2 AVP SYN3 ATF1 PPP1R12B ST3GAL6 SLC7A11 PDE4B HLA-DRB4 ARHGEF2 NEURL1B PLA2G2E ACTL6A CCP110 PSMD7 KIF3B RFC4 MAPKAPK2 ARNT2 GUCA2A FGF5 CCT8 PSMD5 OR13C4 TBC1D14 PITPNM3 SCMH1 FGF6 MON1B FFAR4 RPS6KA2 LPCAT1 LOXL1 GRPEL1 IRAK3 IGFALS NFKBIB TRIB3 CLDN2 VIP NUP93 PCTP ST13 ADAMTS5 COL9A2 TLE4 TP53BP2 TNIP1 GNG7 H2BC1 NLRC5 MSR1 GNB3 CLEC4C PSPN MEF2D EPHA5 PSMD10 PRKAA2 PSME2 CDH12 BBS12 RBX1 COPE NGLY1 POLR2I H4C8 NUP155 TPM3 EXOC2 ZNF143 SLC37A2 TRMT10A RAD50 RFC5 EIF4G2 RBPJ OSBPL2 COPS7B GRM8 GNG10 TUBAL3 BCL10 VNN2 LEF1 ITGA2 EPHB1 CYP2F1 APC IL2RA PLCG1 PLD3 CATSPER1 SDC4 PLA2G1B SMARCE1 SUMO1 EIF2S2 ATM RIGI CLCA1 PTGER3 CACNG4 ALDH5A1 SGK2 PLAAT3 SMO RIPK2 SKP1 CYP2U1 RCVRN CCNC NKIRAS1 CNGA2 NUP210 FURIN SERP1 FOS CCNT1 FGF1 KAT5 TCF7L2 IRF3 KRT36 RND1 DGKI AMY2A FA2H ACOX1 HSPA6 PDCD6IP PRKCA AKT1 GTF2H1 BMP4 KLF15 TTR DNAJB11 COG2 DLGAP3 CBX8 CACNG8 MAP1LC3A HLA-G TCN2 NUP50 ATP1B3 CENPH COL1A2 BMP10 PLCB1 STAG2 APOA2 PRIM1 ATP6V0E2 PCGF6 LILRB1 FGF23 USP33 AKT3 CCNA1 SLC7A8 ST3GAL1 CABIN1 GLS GNG12 ORC1 H2BC21 PSEN1 ATP6V1B2 PSME4 TOMM6 UBE2V1 ST6GAL2 LMAN1 ECT2 ESD PGM2 SLC30A7 CAMK2G NTF3 TUBB2A QPRT PIK3R1 UCMA XAF1 MOV10 SRRT HEY2 MRPS27 ATP5F1D INS IFNA1 HSD17B12 H2AC6 IFT46 PARD6A UBAP1 TRIM63 NEK6 NR5A1 F5 FGFR2 GGA3 ADORA2B ORAI2 OSGEP STAT5A SGK1 POLR2L NUP133 COX7A2L SH3KBP1 NUP107 KLKB1 PRR5 PARN ACSL5 H2AC25 APOB SUPT5H OFD1 SOCS1 SRMS NUP88 POLE3 PPP2R3B SERPINA5 TPGS1 PPP2R5A SRF TPD52L1 POLD3 MUC21 PPP1CC ELOC PDGFB COL10A1 MAF KPNA1 POLE2 SLC2A10 LAMA5 NARS1 RAP1A PKP1 CXCR5 CACNB2 KIF13A PRIM2 LRRC8E PSMA7 CLSPN ARSB NMT1 EEF2 UBC RPA2 TNFSF15 MMP9 COL6A2 KCNJ10 LAMA4 CYBB RRM2 SOS1 PSMD3 ESRP2 POLK PCSK1 TICAM2 SYNJ2 HDAC8 ABCB11 BRAF SLC27A2 NRG3 SLC12A3 SUPT16H FGF18 GNG3 GDF5 TUBA8 TRPC6 PHF8 CDKN2D HLA-DPB1 CLASP1 MIA3 E2F5 PTPN11 RAPGEF1 PPP2R5B PSMC1 LIPA PIK3R2 AP2S1 CEP152 AGO1 PRKACB RAP1B NEFL PDE2A CRABP2 GNAT3 TAF11 CALM1 APIP UGT1A10 HELZ2 MAPK6 FABP7 KCNS2 POU2F1 USP46 COL12A1 CSF2 HEATR1 RNF4 BOC CXCL8 FOLR1 RPA3 NUP43 PSMD11 SHC1 ATP5PD GTF2H3 SULT1E1 PRKACG RELA UFL1 CD4 ALG13 MBTPS2 NAPB ERCC5 GRB2 TLR5 FGF16 DLG2 LAMTOR5 CDC26 JUP COQ9 RPA1 NUP85 COL3A1 INTS2 CLPS CDC6 RAC1 LAT2 MLNR CSNK1G2 PRKAG2 RAB9B HSPG2 ANAPC5 PTPN20 RB1 AAAS GNG13 H1-3 GSK3A CYP2J2 PLCB2 H2BC26 RDH14 C4BPB PRSS1 TRIM25 TCIRG1 LAMA3 GNGT1 PSMB5 SYNE1 CDK7 NCOR2 PF4 PCF11 NUP188 RPS27A ARRB1 PSMC5 NUP153 PPP2R5E FEN1 RFC3 KRAS TNRC6C TUBA4A ST8SIA1 NR1H2 PSMC4 CAMK2A CNOT11 WNT3 SLC16A2 KCNH2 GNB2 KDM2A ASPN YWHAE CDKN2B PSMA3 NOD1 PECR RASGRF2 VPS28 MAML1 TNFRSF21 COL4A2 VAMP2 EIF3B NCAM1 GJA1 UBE2C ADCY4 RPS5 CNOT7 SUZ12 ERBB3 FGF19 GNB5 TGFB1 AGRN EVL MAG HLA-A FGF2 ITGB3 HRAS DEFB4B CTSZ GABRA6 FGF7 RASAL3 NDUFAF1 GTF2H2 GTF2F1 NRAS ATRIP UBE2Z FOXO4 TUBA4B ERCC2 FGA LYN H2BC11 TAF6 HPS1 ACTR2 SPPL2A HHEX STAT1 GALNT12 NECTIN2 AEBP2 ATP6V1G1 SLC26A4 GAPDHS DEFB112 HLA-DQA2 HERC2 WNT3A MAPK13 BCHE PPP1CA SPTAN1 PLA2G2F PCOLCE KAT2A ICAM4 IKBKG VRK3 KAT2B TLN1 VCP GNAT2 CAMKK2 B3GALT6 ACTN2 SEH1L DTYMK ARHGEF1 TUBB4A PSMA6 POLR2G CAMK2B MAPK1 KIF16B REC8 ULK1 SYK EZH2 WWP2 WIPF3 POMC ENTPD3 MAPK8 AP1S1 PRKAB1 CCNE2 UBA52 PIK3R3 AKR1C1 BSG CDKN2C SNW1 NUP37 TTN CEP192 CHD4 BDKRB1 MTOR SPRY2 CRK NDST2 LTC4S MYLK
Column: medi-104-e44002-s001.xlsx-Supplementary_table_6-Gene_21

Genes (655): POLR1G MLX MET PSMB5 PSMA4 PSMA7 SCN1A PSMD10 APOA4 TUBB1 SPTB MGAM ANAPC7 FCF1 NRAS H3-3B MUC12 POLE3 LAMC2 MAP3K1 SLC27A5 ADCY2 LIN7A NRG1 XIAP REV1 FABP12 DLG4 PRKCZ UBE2E3 TBP BET1 C3 GJD4 COG6 CALCA AKT1 CADM3 THEM4 ARF1 TUBAL3 ELOVL2 XRCC5 ERLIN2 PSMD9 PIP4P1 IKBKB KLHL42 IZUMO1 TUBB3 GRIA2 MGST3 MUC21 SCD BTK ITCH ATP6V0D2 VTI1B IKBKG RPIA ARHGEF26 ADCY3 SLC11A1 NUP155 CENPA RARA PSMD7 AAAS FGF3 RAP1A CHMP4C PLCG1 PNP NFKBIA RSAD2 NTN3 GNG11 UGDH MAP2K1 EPHA1 IRAK4 DYNC1I2 SF3B2 EXOSC1 CLCA4 NDUFB7 AGRP PPP2R1A PLA2G3 NUP42 PRKRA UGT1A3 NELFE VLDLR ST6GALNAC5 XAB2 RPL24 ARAP2 CCR5 CPSF2 TP53 GNG4 CDH5 CD44 FUT3 ADAMTS14 CLDN15 STAM2 CNOT6 ESRP1 ADPRM UGP2 CASK STAT5A KIF2A GMDS ATM POLR2C CDC34 PDHB TRPC3 KIF1C DNAJA2 NCSTN GNG12 ECT2 EPGN RAB5C PSMC5 MMP10 UBA1 B4GAT1 LILRA1 TPR CYLD PAK1 GRB2 ADCY5 RBCK1 GNG10 CLDN20 GABRB2 HLA-DRB4 KHDRBS3 FEN1 HRAS BBIP1 GUCA1C PDHA2 PRKAG3 POLR2K RAB33A AR POMT2 CCT7 SCAP SLC5A1 BTBD1 KCNB1 MRPL3 AKR1C3 MED23 GTF2B GNB3 ADAM10 NEK9 COL5A1 GTF2F1 PRMT1 TBL1X TNS4 RDH11 CTSG FAM114A2 CYP7B1 SAA1 TERF2 CDK7 GCNT3 TGFB1 SOX13 ABCG1 NR1H4 STX6 POLR2G NUP153 EMILIN2 SCN9A PRKAG2 OR5C1 IGFBP1 SCT HLA-F POLR1D TCF7L1 NDUFA9 PFKP RAB9A SDC2 CDC16 BPIFB1 TOP2B PML PPARGC1A TFDP1 CAMK2A PSMD5 CCL17 CYP2J2 H1-1 TEX15 POLR1F GTF2H3 RBBP8 PPFIA3 CYP2A13 GNG7 ABHD6 SLC23A2 HSPB2 PTPN11 KAT2B FRS2 ZW10 CACNA1S PPP2R1B SNRPD2 GRIA1 PSMC1 ADH1C AKT1S1 NUP210 SERPIND1 OGG1 COL1A2 SDHD ATN1 ARSG PCCB CASP2 DIDO1 CLINT1 EIF4G1 TFDP2 LIN9 TP53AIP1 SLC24A1 LNPEP CD2AP CCP110 WNT3A RAD51B CDC7 BRAF CDK13 TENT4A OPN3 KIFC3 NICN1 C5 CACNA1C RBBP4 ORC6 SMARCA5 PIK3CA AMFR PLA2G4D RPS13 EIF4A1 HLA-DQA1 LCN9 HSPB1 P2RX6 FGF9 CCT3 UNC13B HDAC3 PPP2CB EDARADD ATP7A MAPK1 YARS1 NUP50 PAK2 APOE OPHN1 EIF4H PLCE1 NUP188 ITPR3 ATP6V0A2 MYL9 MCM8 SETD1B XPO1 TSC2 SOCS3 ELP4 BRWD1 ATP5ME AGER MAMLD1 EPHA3 TIAM1 PTK2 WDR35 FGB SLC25A17 PHC1 PSMD8 CD36 SHC1 FRS3 RPS27A RASA4 GPC3 ACACA NPAS2 NALCN KCNJ12 EGF DPP4 ATP5F1B MAPK8 POLR3D IDUA ATP5PB PLA2G4B SCP2 TUBA1A GET4 NUP37 COL1A1 WAS SLC22A2 LIMK2 HSF1 ATP1B2 PPARD CCNH NRP1 PNLIPRP3 PGR DYNLL1 SRC CYP11B1 GRIK1 CDKN1A SLC26A3 FKBP5 GNGT2 ELK1 CTPS1 KDM4B NEURL1 CD9 ITPR1 ALDOB LYN RAB27B RAB14 ELOA IFNA7 BAX NUP85 BRCA2 NUP160 PIK3CG NCKAP1L HES1 PRKACA COL10A1 SMAD2 CACNG2 SLC30A8 PSMD3 NAMPT SUMO1 KCNMB2 TGS1 SPDL1 MTOR DDB2 HBEGF CREB1 PPIA ACTL6B KRAS SLC7A7 LAMTOR3 HSD17B4 SYMPK TYMS PRR5 GIP EXOC3 DAB2 ABI2 CLTC PXDN DICER1 ATP6V0A4 GCK RPS12 TAS2R60 CBX4 CCNA2 STUB1 DLL1 USP21 KLKB1 TUBB2B CHMP5 SLC11A2 BCL2 ICAM5 RBL2 CD177 TMEM86B GPC2 TUBB2A SPRY2 DIMT1 LIF CDK2 H3C13 DEFB114 NUP133 LAMB1 MAT1A SMUG1 EPOR MMUT ST3GAL4 POLK ACTR10 RGS9 GNB2 EIF3I VDAC3 DNPH1 ARRB1 KCNC4 PPP2R5A HRH3 ADAMTS3 RAN GP1BB DOK2 FCER1G CTTN RCOR1 NCOA2 NUP98 MBOAT1 KIF9 POLD4 SMARCC2 SERPINE1 INPP5J MTA2 PRKAR1B ASAH1 PIK3R2 CD14 TLN1 GPC5 KRT17 ABCA4 YY1 TICAM1 DUSP7 MECP2 POLR2H HTR5A DHX58 CDK1 TRIM33 VAV3 CAPZA1 FSTL1 TUBA8 MVD TAB1 FGF17 FABP5 GCNT7 H2BC13 KCNJ3 NRCAM SLC6A15 NR1I2 IFNA2 MAP2K6 TUBB4A COL4A3 AFDN PRKN DLAT NUP43 PIK3R1 SPCS1 FGFR3 CAB39 INPPL1 PCNA ARCN1 APOA5 SEC24A ANAPC2 ADCY4 HMGA1 RPS4Y1 TAF1B VPS37C H2AX TSC1 UBE2V1 MAPK14 GRB7 SLC44A1 KLHDC3 UBB SYK TAF6 CDKAL1 GNA13 BMP2 PSMA2 CAMK4 VRK3 DBNL TAB3 GTF2H1 NCBP2 RAI1 LSM7 CYP27A1 PSME2 TNPO1 PSMD11 PAPSS2 LRP6 BCAN H2AZ2 STAT3 POLR2I CALR H2AC20 IFNL2 MYH14 GNG2 FGF1 CYBA POLD1 NNMT NOXA1 PLOD3 PSME4 H2AZ1 MAPT RPA1 COL9A1 SLC5A7 NUP88 KITLG STIM1 CNTN3 CGA FGF7 MAP2K2 ATP6V1C2 HLA-DPA1 PTPN1 XPA HDAC1 ATP2A3 HAS1 PSMC6 NUP214 H4C3 ATP13A1 SH3GL2 PTPRS PPA1 B4GALT5 ACTN2 FGF23 EXOC4 PIK3R3 BDP1 STARD7 CENPX NFKBIB PLCG2 TUBA3D PDE1B EDN1 AGO3 PSMA3 COL8A1 KDELR3 EXO1 SNRPA1 MEN1 TRIM62 BCL2L11 EP300 NDUFA1 PIAS4 CAMK2G NRG4 RASGRF1 ADCY8 CYB5B GFRA4 DEFB108B TTPA IL15RA ST8SIA6 H2AC6 OLAH RAB11A TRPC1 SMARCE1 VDAC1 POLD2 CYP2W1 CETN2 UBC CERS5 SRSF11 P2RY2 RFFL WNT7A USP43 RAD9B PSMA6 ZIC3 ACOX2 UBA52 XRCC3 ABHD3 TNNI1 CAPNS2 FGF16 LFNG PPIL2 NDC1 CSN3 PBX1 MAPKAPK2 GRIN2B FGF2 ATG4A
Column: medi-104-e44002-s001.xlsx-Supplementary_table_6-Gene_22

Genes (644): PLCD1 TSC2 GYG1 CXCL16 CCND1 KEAP1 NCBP1 MAPK10 PARD6A B3GAT3 CAMK2D NRG2 COL5A1 LCK GABRR1 MET RPS6KA6 SIRT5 PIK3CA APOA4 ZP3 CYP1B1 NDUFB10 YKT6 VTN MAP3K8 CCT2 NRAS MMAA EXOC7 RB1 SRI FDXR HSPA9 HNRNPH1 PREX1 CBX8 AXIN1 MAPK8 PRKCH GRAP2 ADCY8 GNB1 SUPT4H1 SHC3 CAMK2G CCNH JAK2 DHCR7 RCL1 LAMC1 INPP5D RPS15 PSMA2 NPFFR2 APRT COL4A2 OGN PPP1CC BTC NCF4 ZFYVE9 ATP6V0C RBX1 GBP3 ACO2 POLR1E APCS VAV1 DEFB128 CAPN1 STAB2 TUBB4B SLC24A1 PHC1 ATM KRAS ZNF521 UBE2E1 HSPA8 FGF17 PRKACA H2BC5 FGF2 YWHAZ VAMP2 CHKB IFNA1 NAPG UBAP1 HAO2 ATG12 ADRA2C GTF2A2 VAV2 ARRB1 POMC KLK14 SIGLEC8 DUSP5 LRRC8C KCNF1 LAMB1 C1GALT1 GNG4 FGF5 POLR1C POLR2A IKZF1 CDC7 UBXN1 PSMC5 FDX1 EIF2S3 CMA1 SOCS3 MAP2K4 PDK1 COL26A1 ARFGAP1 SNRPA ATP10B PSMD14 RBPJ MRPL19 TUBB2B TUBA8 RFC2 GNG3 MCOLN2 ADCY1 ELOVL5 RLN2 LAMB2 SLC6A20 ENO3 KDM5A UGT1A7 ERCC5 GNG5 TRAF2 PHB2 IRS2 NNT DCP2 GJD2 RPS6KA5 ACOT4 CARS2 PRDM16 UBA52 COL24A1 SLCO1B1 PSMD3 PSMD8 OR5F1 MMP1 FABP9 GRIP1 TUBA1C RHOA UBE2L6 FLT3 MED25 SDHB MAGOHB PDP1 HLA-DQB2 ANTXR1 SSR3 CHST2 FBXW7 SEH1L PRMT1 RAP1B CLDN22 ACTC1 CSNK2A2 SUMF1 AKT3 MUC5AC PICK1 PSMC1 SERPINH1 VCP RAB18 PTPRK ST3GAL3 HTR6 POLR2L CPSF3 AP1S2 H2BC11 STX5 COPS4 PLA2G6 ITCH FZD10 UAP1 SMAD3 TUBA3D ACTR1A PKLR TBL1XR1 GPAM ATP2C1 ACTN3 CDH17 CDK4 CYP2A7 SERPINB1 PSEN1 AREG NEDD4L NUP133 STAM RICTOR GBF1 SNRPB CRK CUL4A FGF10 NTSR1 NOP14 SPTBN2 SSTR3 HDAC1 GNB4 NUP210 SSR1 PLEKHA8 ASB1 ATP2A2 NMRK1 DYNLL1 RNF2 NUP107 SOS1 PSMA6 BRCA1 APOC3 PRKAG3 SDC4 RFC5 SUFU GSTP1 SLC12A1 KIF1A PSMC6 EMILIN1 NCOA2 POLE4 AKR1C4 CD247 IFNA14 GLS TTF1 APP YAF2 TERF2IP LIG1 LYN PRKAR1A AHCYL1 SLC39A2 RPLP0 DNAJB1 LRRC7 RFC3 NUP85 CAMKMT POLR2D CTNNB1 RNF5 COX7A2L PHKA1 CASP6 H2BC1 FXR1 POLR2K SYK PSENEN PSMD7 CUL4B FLRT3 UNC13B SLC25A4 CHST4 H2AX UBE2D1 GNB2 FUS LAMC3 CALM1 MAPKAP1 ATP2B1 CAMK2B PRKCD ARHGAP28 PRPF19 PPP2R1B IKBKG TRPC1 XPO1 OSBPL1A PDPK1 EPB41L5 RNF111 KCNK2 CCND3 HES1 AGO2 RYBP NFKBIB UBB XBP1 GNG2 COL7A1 RNF4 CCNE1 P2RY10 GRB10 SAP18 WRAP53 SYCP3 FGF1 CEBPG MAP1LC3B TNNI3 H3C12 CNIH1 PSMD11 IDS MBD1 OPRM1 TYK2 NUDT21 ADCY9 CYP11B2 TRIT1 DUSP3 SLC16A8 CCNB1 MTOR E2F1 MYC ALB KCNQ4 BIRC5 COMP CEP41 KIF4A B2M PRKACG NUP43 HLA-DPA1 NFKB1 HS6ST2 PPP2CB TAS2R42 AGBL3 HAVCR2 PSMB5 TUBAL3 DYNC1I2 UBC PPP2R1A TBP ELOVL7 COL11A1 APBA1 CA1 TNRC6C DYNC2I2 DVL1 P2RY12 BAG4 IL6 APH1B ST3GAL2 ADAMTSL3 SEMA4D NOD2 LPCAT4 PCYT1A STK26 RAE1 XRCC4 ACTR5 RPA1 PTPN11 KLK2 STAT5B FGF8 ATF2 TFPT CCNK RFC4 VIPR2 DKK2 MAGED1 EPS15 RIPK3 DUSP8 KITLG TNRC6A RMI2 UTY KIF3C MTX1 IARS1 ANAPC4 SKIL RAB38 MTIF2 ST8SIA4 CRYBA4 APAF1 SUPT6H CNGA4 PRLH MYH2 MLST8 GADD45A FGF3 GFRA1 CAMK2A PSMD9 RBBP5 CRCP CDC26 KALRN SLC17A6 SLX1A E2F8 MCM8 FYN MTA1 THRB FOS RBP3 NUP155 GP9 BRPF3 IL2RA NCBP2 ADAMTS17 ANAPC5 GNGT1 NOXO1 PSMA3 GRIN1 H2AC7 H2AZ2 PIGZ GTF2H3 RARS1 PSMD10 PSMA4 RBP4 PRKD2 IQGAP1 SLCO1A2 PSME2 RPS27A ST8SIA3 RASGRP2 FGF16 RPS6 FZD1 RIF1 CYB5R3 PSMA7 TCP1 OAS3 ASNS SIN3A COX6B1 CAND1 GDF5 B4GALT3 SLC16A7 DBNL CFP ITPR1 LCMT1 AGXT GUCY1A2 HS6ST1 MAPK7 TECRL EFNA1 NSMCE4A ZC3HAV1 SLC2A1 BGN WNT9B MYL12A HERC2 FGFR2 TNFRSF4 RPA2 LIN54 ELOB PNLIPRP2 POLR2E RRM2 EIF3A CHAC2 POLE RGS16 ARHGAP6 FN3KRP AMBRA1 NFKBIA NR0B2 IL31 CRB3 TECR LDLRAP1 NEFL LIN9 PRKCG MAPK3 HLA-B PLEKHG2 RAD51D AGXT2 SLC8A3 RAD17 MBD4 SERPINA4 CHD9 HIRA NUP88 POLR2G SCMH1 AP2S1 TBCE HADHA GTF2F1 HSP90AB1 SMAD1 GCC2 KAT2A COL3A1 GFAP OASL HLA-DRB5 ATP5F1B DEFB125 H3-3B EPHA7 CHUK GNG12 RBBP8 PRKCA PODXL2 GNAI2 LSM4 NUP214 POLD4 CBX3 ARHGEF18 PAIP1 SMURF2 GPI H2AC21 HTN1 NFKB2 CLCN7 RPS2 NUP153 FRS2 COL1A1 DDI2 UBE2D2 TESK1 NCK1 YWHAE PSME1 ING4 MUC12 TRAF6 ERBB2 PLPP2 KIF3B SULT1A4 AAAS EOMES BRD7 CACNB3 RPA3 KLC3 MIP RASGRP1 CBS PSMD5 GGA2 PCM1 MAPK1 SHC1 NUP98 CD74 CDKN2A ERCC3 STAT1 ATP6V1B2 TOMM7 QTRT2 NCAN PLCG2 LGALS1 YWHAB PAK2 CDKN2D WASL HRAS NUDT9 GNG10 PRDX3 CYP3A5 PSME4 PLCZ1 UBE2I GNAT3 COL9A2 G6PC3 DNAJC6 NADSYN1 FN1 ATP6V1G3 CEP152 PTPN12 HYAL1 CHMP6 TNFAIP3 MSN PDCL FGFR4 USP46 AGPAT3 TGFBR1 NUP42
Column: medi-104-e44002-s001.xlsx-Supplementary_table_6-Gene_23

Genes (626): MUS81 AHR PIAS2 LRRC8D STARD4 MDC1 ACBD4 GREM2 TBX5 AGO3 GSTO1 DHRS9 TRIB3 CD207 CCNA1 EPRS1 IKBKB CCNT1 POLR2C NAPA NFYB GSK3B GNAI1 NUP37 HNRNPA2B1 FLI1 CAMK2A CAMK2G CEP41 NECAP1 GEMIN8 DHRS4 SFTPA2 CAPN3 FGG VRK3 AREG NUP214 SPCS1 HDAC1 TECTB TSPAN7 ARHGEF12 ERLIN1 NOTCH1 HTR4 GJC1 HNRNPF GFRA1 GH1 TRIM21 INO80C TUBA3C PSME1 RNGTT PRDX2 P3H1 UPP1 FRS2 RAF1 TOP3A XPA FGF19 CUTC CD4 POLE UBB LIMK1 PRIM1 SLC22A13 POLR1G CCNB1 NAGLU P2RY1 GNE GIT1 PKM PSMD7 ADAMTS18 VAMP8 SMC3 ATM HDAC3 MTHFD1 ITGAV POLR2L ACP6 CPNE3 OGN ADAM10 HLA-DQB2 ITCH LIN54 ARF1 BRD8 IQGAP1 ITGB4 MAPK9 SIN3B KCNV1 RPL31 BGLAP STXBP1 UGCG CBL GGT5 MRPL37 MASP1 GNAI3 DHDDS CD274 NBN STXBP3 ADPRS H2AC7 PPP1CB TOPBP1 JAG2 BID UBA52 JAK3 B4GALT1 H2BC5 MAP3K7 PPP2R5D SLIT2 SLC16A8 PTK2 FGF8 PSMB5 ABHD14B CHSY1 SNAPC5 CBX4 KLK8 CTSH STAG2 COG3 CUL1 CDH2 RPS27A COPS7A SLC25A12 UBE2D3 FOXO6 PARD6G GBE1 TBL1XR1 MDH2 PPP2CB H3-4 BRCA2 MAP4K4 FZR1 TUBB4A XRCC2 CYLD ARHGEF26 SLC12A1 PNPLA3 ADCY3 PSME2 HLA-DQA2 DEFB124 CTBP1 SLC30A1 GABBR1 HSP90AA1 CNOT10 GNG10 H4C11 NR2E1 ATP6V0D2 CACNA1D PATJ PSMA7 SOS1 FAM120B FCGR3A CDK8 OSBP GNA11 FGF23 LCK FGF16 PDPN ATF3 MBD3 AP2M1 DEFB131A AP1M1 IFT43 RGS20 RAD1 ACTG2 PMS2 SMAD3 PSMA6 SYVN1 MAPK3 TNS3 POLR2H PRKCZ FGF17 SDC2 ARL3 KCNE3 DVL3 PSMD14 CHRNA3 GBF1 AMH DUSP3 VWF RDX AHCYL1 KCNB1 MADD RAB11A LIN7C EZH2 MAGOHB CYP2A6 SUPT16H IKBKG HMGA1 TUBB6 BRCC3 TAF4B MED1 CACNG5 KL TRPC7 APOC3 MYO5A RAB22A PPARGC1A COG4 ERP44 CDKN1C EXOSC2 EED COL17A1 NUP85 IL10 NRAS PIK3CB ART1 THOC1 CLEC6A ANAPC4 NUP210 PPME1 ISL1 RPA1 CTRB1 DNAJB9 GNG12 CYP19A1 MRPL28 FGF18 GNB3 PSMC1 PPARG PARP2 SRC VARS1 MFSD2A SLC6A18 CUBN ADD1 TP53 YWHAE PSMD8 PPP2R1A PSMF1 PLA2G4E RELB TFG CXCL12 CDX2 CDK9 NUP54 CYP4F22 EGF ADAMTS4 PDE1C CDK4 UMPS RLN1 POLR2K PSMD9 RNF216 KLK3 TRMT44 FLT3 NCBP1 POLR2F DUSP6 GAB2 E2F3 PAPOLA COL9A1 BCDIN3D MOGAT2 GAB1 CDC34 EP300 NUP98 PPP2R5C GNB2 AVP TMPO SULT1A3 HDAC7 CD247 PIK3R2 RPTOR TACR2 H2BC1 SUMO1 TRAP1 YWHAB NUP153 NFKBIA TUBA1A PHC1 BCAR1 BMI1 NTF4 SCN4B PSMD11 DNA2 H2BC26 FUCA1 NFATC1 CLP1 KDELR3 SHC1 RPL28 LIPC COL4A6 KIF16B RFC3 SKP1 SUMF1 SDHB ACO2 STAT4 LCP1 ANAPC7 SMURF2 IQGAP3 CFP RPA2 P3H3 NFKBIB XRN2 PIP4K2C CRHR2 STUB1 POLR2I CARM1 GTF2H1 ICAM4 HSPG2 EXT2 NEU2 TAF1A GNG7 MCF2L NUP88 GAA CNTF GNB4 IFNLR1 DYNC1I2 GLRX SEC23A PSME4 LOXL1 OFD1 PLIN3 SETDB1 IMPA2 TNRC6B H3C12 CDC45 GLCE KDM4D CASP9 PSMD5 SPN HLA-A UBR2 MLST8 DCTN4 LIPT2 PIP5K1B TRPV6 VPS37C TFDP1 RPS12 GRM7 GNG3 GBP1 HSPB8 PCNA PLD6 UHRF2 CDK2 OR8K1 DCLRE1C ORC6 PDCD6IP TNFRSF10B IQCE WNT4 SHPRH POLR2E TERT GPC6 ARHGEF7 RNASEL GLB1L GNG4 TFAP2A DYNLL1 ADCY6 NOD2 TIMP1 ZW10 HOXB3 CDKN2B NFIB RPL24 COL18A1 HGSNAT PPP2R5B CAPZB POLR1B UBE2N ELL TGFBR2 CYP27A1 ARHGEF2 MTMR4 ATP6V1C1 CYP2C9 SMURF1 PARP1 FGF22 NUP93 SLC28A1 VAMP2 LAMTOR2 FGFR3 ACSL6 MCM5 CHEK1 CUL4A TRPM5 H2BC11 RPL22 GSN KCNJ5 MED26 S100B YES1 ARV1 TRIM13 HDAC5 SLC38A9 SLC7A8 CYP8B1 GABRA2 EYA2 MICOS10 CCT6A AKT2 DBI PLAUR USP1 NDE1 OCRL RAC1 UGT1A4 VCL KSR1 RNF31 CBX5 RPLP0 TCF7L2 CXCR1 TGFA CHST1 CPD VPS37D H3C13 EZR CERS2 PHB1 APAF1 COG2 PRR5 MAML2 GOPC CATSPER4 AMACR NDUFS6 CAMK4 NUP155 ITPR2 GALNT1 PSMA3 DAGLB GRB7 LAMB2 RPS6KA3 UBC PSMD3 PIK3R4 FGF2 EIF2AK2 HRAS GATA1 NECTIN1 HACD2 KIF3A SELENOS PDGFRB TIMM9 DSG3 PLCG2 ALOX5 SHARPIN SLC44A2 MAPK14 NUP188 GNG5 BTC TAB1 AMY1A CDH7 DDIT3 POLE3 NCOA1 RAE1 GPC5 ITM2B NDUFB3 SIN3A TNFRSF18 PSMD10 SYTL1 ITGB8 PLAAT3 MYL3 EPGN ELL2 JAG1 HYOU1 ADO HSPA6 BIRC5 DTNBP1 NUP42 NR1H4 FN1 PIK3R1 ATP1A4 PPP3R1 COL6A3 NR3C2 FYTTD1 CYP39A1 NSF MAP3K1 MAML3 SLC38A5 NOD1 ARFGAP1 OAS2 H4C8 PALB2 DLG4 FLRT1 TUBA3E NEURL1B TTF1 RFC4 ARPC5 PIK3CD SLC8A1 APOL1 IFNA13 PRKAB1 ATP6V1G2 COL5A1 PSMA2 TEC IFNA7 GMIP ARPC1B GCG LDHC GNPAT SLC5A7 UTP20 METAP2 NMT2 AKT3 CTSL GNGT2 SRSF1 SGK3 DLGAP3 PSMC6 EIF3G CAMK2B CCNE1 WASF2 GRB2 PES1 DCC WDR77
Column: medi-104-e44002-s001.xlsx-Supplementary_table_6-Gene_24

Genes (593): PSME1 TMED2 DGCR8 NHERF4 EXOC8 CEP164 HACD1 SMYD2 DYNC1LI2 GNG5 AGO1 GJB7 SAMHD1 CYP2C8 DLX5 TFDP2 RXRA IFNA21 MIS18A EDEM1 CENPL CA9 MED28 APH1A DCXR AKT3 TUBB1 MAPK14 LOXL2 PPP2CA FBXW7 TP63 GAB1 ADAM10 GLB1 PROCR ACTG1 SORL1 EMILIN2 FZD3 PRKCE RAD9B CD80 SEC61A1 NUP210 NUP93 PROKR2 CYP7B1 RFC4 NTHL1 TP73 ASH2L SMPD2 PARG PIK3CB FYB1 MAGED2 DERA GATAD2A PAXIP1 UBE2C NR4A2 ARHGAP4 MAPK11 ADAMTS10 PSMC1 OTUB1 PPIE DCTN6 RPS15 TRAF6 PLIN1 PPP2R2A ADI1 KIF4A MRPS15 POLR2C ERBB4 EXT1 COL12A1 AKR1C2 PIK3R6 AKT2 RAB11FIP3 NUP50 PSMD14 E2F5 GOSR2 ACSL3 GNB5 SPON2 WNT8B PIAS1 SDCCAG8 COPS7A DYNLL1 IFT81 PSMC4 HSF1 TUBA1C GAS2 SKP1 CCT6A NCOR2 PIAS4 COL1A2 CPT1A PNPO DEDD2 PPP2R1A CNTN1 NR5A1 CCNA1 GJD3 FZR1 LGMN KCNJ10 CDK7 IRF6 RPAP2 FXYD6 CBL ADCY1 DLG2 ST6GALNAC6 PLEKHA1 HLA-E VAV1 ANGPTL4 PSEN2 COL4A1 COL6A3 PRKAG1 PTPN1 KMT5A SLC52A3 FEN1 JUP CALM1 KCNJ8 FGA NOG DMBT1 RPS6KA2 BLM NRAS PCLAF PPP3CC PDCD7 RHOB CRP BPIFA2 LYN ALPI CHMP3 ACTN1 PSMD7 NUDC H2AC6 PRIM2 EIF4G1 LIPC KAT2B GATA3 ERBB3 GP9 GALK1 XPO1 BARD1 UBA52 ERBB2 ARRB2 PLPP6 JUN STARD6 GTF3C5 SLC35B2 PSMA3 CLVS2 SLC35A2 MAML2 DEGS1 CTRB2 SLITRK3 HDLBP RDH13 KRAS POLE2 JAK2 PLA2G6 RGS1 MAPK1 PTPN11 MYO10 E2F4 GNAZ VRK3 GSTZ1 RAP1A GHRHR TNFRSF25 USF2 PSMD10 ACTB GLI3 NUP107 NFKB1 LAMA4 PSMB2 VCP DNM1 MAPK8 DSG1 BAG1 FLT1 PRKACB BAAT ICAM2 HOXB1 NOS1 HLA-DQA2 EPHA10 PSMC5 DEK KRT34 EIF2S1 IFNA14 ORC3 TPR E2F6 RAD50 FGF23 GPNMB NUP54 RAB5C NR1D1 OTULIN LRP5 E2F1 AGRN DNAJC3 PDCD4 RASAL1 AKR1B1 GUCA1B TRPA1 PLAUR HSD17B10 VAMP3 PSMA2 WASF3 DLK1 MGAT4C WNT10B HDAC1 IZUMO3 KIF12 LDHAL6A CDH4 MCM5 EXOSC4 NEDD4 ATP6V1G3 BTK MPHOSPH10 FGF5 FGD3 SLC17A5 CCL1 INPP5K NUP85 SCN2B SLC11A1 NFKBIA TBC1D17 RPS27A TAPBP BRAF PSME2 NDUFA8 SLC24A1 ATP6V0E1 TM7SF2 SOS1 AMY2B PXMP2 FASLG KCNJ16 GNB2 SLC35D1 SLC8A3 FRS2 YWHAE PPP1CB POLR2A MAPKAPK2 P2RX2 DLG3 ADRA2A NUP133 NUP88 PSMD11 PIK3R1 SYT2 CCT5 MCM2 GNG12 ST3GAL5 AKT1 CTBP1 ALDOA TUBA4B PSMD3 DPEP1 H2AC20 HEY2 NUP214 CD40 DGUOK WWTR1 STRN VARS2 GTF2H3 UBTF POLR2B CBX3 TRAPPC4 PTPRA FOXO1 GGT1 SMURF2 GTF2H2 NUP153 SULT2A1 STAT3 VAMP7 UGT2A2 TGFBR1 LMAN2 POLR3F TUBB4B CSTF3 BCL2L14 GRM3 HMGCL PSMD5 EXOC6 PSMD8 NIPAL4 PRKCA PPP2R5C GTF2F1 GRIN2B DDHD2 BRCA1 FGF18 NHLRC1 NUP43 CHEK1 UBE2G1 MLLT1 NT5C1B POMC L1CAM HYAL2 OCRL CTNND1 SLC30A10 ERO1A PSME4 RAD51C CSNK2B CYP1B1 ATP6AP1 CD86 AUTS2 FBN2 XPNPEP2 CYCS RPS25 UBE2I PFDN1 ARPC3 B3GNT4 H2AC13 PIK3CA BPI HRAS FGFRL1 CACNG4 GEN1 COX7C EGF SMAD2 YWHAQ CDK4 NDC1 IL21 WDR4 IFNA17 BRD1 RPL3 PCNA PLA2G2A IL1RN TAF1D KL NCSTN DLST SLC6A6 TMOD4 PDZD11 SENP1 POLR1B SCN5A PCM1 DAPK1 RAB27B ATF2 PPP2R5D PLPP4 TDRD6 CTSZ OR5M9 CUL4A PSMF1 TBP NDST4 GNG7 GLP1R GAPDHS SLC7A3 LMOD1 ADCY8 PDE4D CLDN10 H2BC11 UBE2L6 PSMC6 DDX39A HAO1 ATR GALNT2 ALDOC CD19 HES5 AP2A2 CHCHD5 CTSG MAP2K6 ARPC5 TSG101 CLTC PSMA7 STEAP2 RPA3 BCAN RACK1 PPIA RFC3 MAP2K1 TERF1 POLR2L UBC CLDN7 AKT1S1 TF DPYSL2 H2BC26 IFIH1 NCBP1 COLEC12 IL10 NUP42 H4C8 RTCB KCNC2 H3-3A HDAC3 TYMS TTLL10 MEF2C IRAK1 ABHD4 RAB5A SEMA5A SLC1A3 ECI2 CDH9 GNG3 RPA1 ARPC2 SPTB HPGDS COL9A3 ROCK1 CD3E H2BC5 MYC ACTR8 DNM1L ATP6V1E2 WRAP53 TRPV3 SRI NUP58 PSMD9 TFDP1 THEM4 RPL18 TUT4 CCNA2 STX6 SMAD3 PRKAR1A GORASP1 LAMA5 CDC6 CRK COPS3 IRAK2 UBB INSIG2 ARSL DPH7 CHRM1 PHOSPHO1 ACD ICAM5 DEFB123 RPA2 PARP14 CERT1 GALNT8 YES1 CXCL8 CD59 RPL19 KCNE5 GAD1 AP2M1 RABEPK GNG10 NDUFB11 SNU13 PSMB5 CDKN2A P4HA1 RAC1 H3C4 GPC3 ITPKB H4C3 TGFB1 MUC5AC MYH14 UIMC1 SPRY1 SLC26A2 TAB1 CNOT7 KDELR1 POLR2D SLAMF7 BRF1 DGKG B3GAT1 CXCL3 RAN KSR1 XPC YWHAG NFKBIB CACNB1 MICOS13 MMP2 PSMA6 PDE6A CDKN1B H2BC1 CAMK2A RAB17 CYP2C18 MGST2 ARHGEF5 RHEB FOXG1 IFNL3 DEFB132 HSPA1B MMP7 GRB2 LAMA2
Column: medi-104-e44002-s001.xlsx-Supplementary_table_6-Gene_25

Genes (592): ATP6V0D1 PRKAG2 CLDN5 PSMA6 USP43 OPLAH SRSF9 ATP6V1C1 NRAS GTF2H2 CSNK2A2 H4C8 ADCY5 WNT5A DDHD1 RSF1 PDIA3 TPSAB1 CCNB1 VAMP2 PTGR2 RPL22 BIRC5 RPL34 HBEGF TLN1 FGF16 KCNE1 SERPINE1 RLN2 YES1 SEM1 AGO2 KIF2A MLKL DCTPP1 RTEL1 TUBA1B CDC23 POLD4 ATP2A1 CTSD ARCN1 TLL2 DAB2IP NUP153 ACOT6 PPP2CA ALDH3A1 NRG4 OR14K1 BBS7 CADM2 WDR33 SATB2 POLR2I RPP40 UBE2I ITGB4 H2BC11 P4HA2 ASIC2 NUP155 SULT2B1 RPS15A PDGFRA MTR FABP6 CCS CNKSR1 COL4A2 VAV3 APC RANBP2 LCP2 SOD2 PSME2 ADCY4 GUCY1A1 DCTN3 DOCK7 SLC25A1 POLR3B E2F4 KCNJ14 CENPS PAN2 NUP93 WNT7B CXCL5 PSMC1 RNF103 APH1B FASN YWHAH RGS17 LRP12 HNRNPC KLB DEFB119 BTN3A1 MAN2A2 CACNA2D4 ATP6V1A CENPM ERCC2 SYTL4 GALNT13 IL10RB LRRTM2 ACP5 ZNF582 RIPK1 COG3 GNG5 TBC1D7 RFC5 NFKB1 RBBP4 PSMC5 RMI1 PYGO2 ANK1 IRF4 ACTL6B FZR1 ING5 ATP1A2 AMPD2 FZD5 NR1H4 ST6GALNAC5 NDC80 CSF2RA KCNU1 P2RX1 ACAT1 FGF6 CLASP1 DNER HSPA1A ADAMTS13 H2AC11 SMARCA2 CDH6 STAT4 BCL2 ASIC4 NDUFAF4 CBY1 ARHGEF6 PRIM2 PSMD11 MAP2K3 ITPR3 DYNC1LI1 JUNB KRAS COPE TNFAIP3 KCNJ2 BABAM2 EGR2 SMAD2 NELFA TPM4 GNG12 COL2A1 PSMC6 SLC6A11 PSMA2 QKI DPH3 TCF7L1 PLA2G4E POLR3A CENPK SETD7 NUP58 GRIA3 AP2A1 PIK3C2B PPP2R1A RPL24 MMP20 PRKCA UNKL POLR2A APOA1 ARRB2 CEP41 PSMB2 WASF1 CDC42 GUSB UBE2D3 GTF2F2 CTDP1 SIRPG CNTRL UBE2G2 COL27A1 PPIP5K2 ARHGEF2 AKT3 PRKCB PDE6B CD33 CYP2C9 FCER1A FOXO4 PPY LMNA CYP21A2 CERS3 RECK TEX12 ERLIN2 TUBA4B DLL4 MID1 EIF4E FER INO80D WBP11 UBA52 CHUK ESYT3 H2AZ2 COL4A5 EXOC1 TICAM2 HSP90AA1 EXOSC1 EPHB6 SPARC PAK1 GML UBE2D1 RBP2 TUBA3E GNAT1 TUBB6 EFNA5 DPYSL3 EP300 CCNT1 ARHGEF17 PIK3R1 PPFIA1 B3GNT3 BST1 ETF1 SLC43A2 ACAN ODC1 RAPGEF1 H2BC1 AGPS AP1S3 MTMR2 SMUG1 PLEKHG2 MTERF1 PIK3CA ZCRB1 STAT5B MAML1 ADCY9 ALG5 GNA15 CCT5 TBL1XR1 SLC44A4 GAD1 CDH24 NUP98 PSMD8 SYT1 RNF41 SIN3B ST3GAL4 SMURF1 CCL2 IL18 MED1 TIMM17B PDYN RNF146 ANKRD27 KCNJ4 CAMKK2 CYP7A1 RRM2 IL6 TUBB4A LOXL2 TUBB3 TMEM11 GNG2 KANSL3 NHP2 SAFB SLC1A3 CSN2 RAB2B TUBA3C PPP1R13B TRMU FXYD3 PSMD14 CH25H PSMA3 GNAS LIPH NMNAT1 CANX RUNX1 ACTN2 COL10A1 SV2B SLC39A10 PTK2 POLR2D PSMD5 IFNA4 PPP2R5C UBC HLA-DRA NUAK1 RNF144A COL3A1 IFT25 KAT2A CD300LB KRT33B COL9A1 ATRIP NUP37 HMGB1 FGB PSMD3 GPC1 CDK7 PRDX1 CHST12 SH3D19 NRP1 AQP10 BABAM1 IRS4 RRP36 GLO1 RFC3 RNASET2 TUBB1 PDHB E2F3 SLC32A1 H3C14 ESR2 PCNA GABBR1 TTF1 LRRC8B GRK3 NUP85 PGR CLSPN TNRC6A FGF10 SHC1 GSK3A MTMR4 PBRM1 FXYD2 POLR2F RASGRP1 PXMP4 CASP1 ARFGAP1 CRYBA4 PPP2R5B NUP210 ACOT2 GNG4 POLR3C PSMD9 SYK USE1 KCNV2 UIMC1 TUBB4B POLR1C AMN COL1A1 SKP1 MAP3K7 PSMD10 MRPS14 ADRA2C FGG CEP164 REV1 RHO PYGM GOSR1 RAB14 SLC25A10 SRSF6 CCNH CUL2 PARP1 HRAS RPLP0 IL3RA AGBL2 NDUFAF5 TPR NUP214 HUS1 RPS6KA5 DUSP10 PPP2R5A ATM PPARA FBLN5 SOS2 ATP7B KL NUP42 DLG1 TYW3 LMNB1 AAAS PSMA7 GOLGA1 TCIRG1 MAPK11 CYBA CHMP6 GLDC CDC45 LIN52 SRC MAP3K11 DEFB105A HS3ST4 HSPB1 ADAMTSL4 TNIP2 PRMT5 RAC1 GJB2 MVB12B JAG2 FYN ACTG1 H3C12 PRKACG ADCY8 UBE2N RPS27A CSTF2T DUSP7 SLC4A4 GPC2 CUL1 NUP88 GNG7 LYN POMT1 H4C3 B4GALT1 FFAR1 B3GNT2 LTA NLRX1 G6PC2 HDAC1 GGPS1 VHL AR PSMB5 APOF UQCR11 ARPC2 NCOR1 RGS11 LCT GCK PRKAG3 GRB2 H2AC20 HSD11B2 LCN1 CALM1 ANGPT4 GNB1 MAP3K8 TYROBP NOD1 CEP72 TRIM25 NARS2 DHX9 TUBA8 AXIN1 EXOSC6 MLST8 PSMD7 EPB41L1 HDAC2 COL5A2 ANAPC15 TP53 RAB35 LMAN2L GZMH RANBP1 MAPK3 GGT6 ENTPD5 LAMTOR4 H2BC21 DHRS3 RAD17 RICTOR VDAC1 UBB AKT2 KAT2B CCT8 NEU3 HNRNPDL GNA13 DTX4 INPP5B DARS1 SH3GL3 KIAA1549 GTF2F1 RPL3 FGF8 NRF1 STRN NCBP2 H3-3B LAMTOR1 MCM4 FLT3 ARSB TMED10 PPP2R5D PDE1C DEFB118 ADAM10 MYC ABL1 HSPG2 CACNB2 NDUFB9 DNAJA2 HSPD1 CUL4B RBBP7 FGF17 KLC4 TBP INS H4C16 MSN STK11 HSD17B2 KDM4A KLRC2 SEMA5A HTR1E PABPN1 CFHR4 PTPN11 DDB1 CLTA PLA2G2E GINS4 POLD2 AMY2A ALB FGF2 IFNA13 HERC2 ACOT11
Column: medi-104-e44002-s001.xlsx-Supplementary_table_6-Gene_26

Genes (573): SDC3 SPPL2A TOPBP1 GTF3C6 GRAP PES1 PLCH2 GNAT2 GTF2F2 OR4K1 LSS VPS37D POLE3 CLTC TUBA3D CBL RNF20 ATP6V0E2 MAF ADAMTS9 ITGB3 KCNK16 ENGASE SOD1 ATP5F1E POLR2D PSMD5 TTC21B SMOX RAP1B GNB4 CEP70 SUPT5H TFDP2 SLC27A2 BMPR2 TENT4A GLB1 PAK1 HDAC2 FGF16 SHARPIN PLXNA1 EIF4E NUP155 GNB1 PIGT NEUROD1 SMARCD3 SAMD8 PPP1R12A INS PPA2 LDHAL6B TDRKH H2BC5 WRN GNA13 UPF3B SPINK5 ATP1B1 GNAT3 MAMLD1 CD28 ARSL NCBP1 PSMB5 GNB2 ADRB2 NUP85 RFC2 P2RX3 NR3C1 CSNK2B GRB2 NEU3 ITPK1 CASP9 TLN1 SOX2 HJURP AP1G1 NCOA6 GNG5 SLC6A2 TNRC6A UBA6 EED CD44 CLEC1B WASL MAPK12 NECTIN3 CD99L2 ADCY8 B4GAT1 RUNX1 FGFR2 NPTN NAGK MAPK1 GLI1 PPP6C DNAJC2 VPS45 TAB2 PSME1 CLDN16 IFNA17 NEDD4 NUP37 PIK3R2 FGF6 H2BC1 GAB2 VNN1 NFKBIA RANGAP1 KIF3B PSMD3 SMAD2 GPC6 MLN NCF1 RPS27A LAMB3 MTOR CSNK2A1 KCNJ12 DBNL SMAD4 NDC80 BOLA2B NCOR1 TYW5 CENPM NTN4 PARP10 CALCA PSMD9 PPP2R5B RASAL1 PSMA3 MLST8 SPCS2 RFC4 HIF1A PRORP SCGB3A2 DNMT1 COL18A1 COL21A1 CDC73 FDX2 GAB1 RPS6 RABGGTB ACOX2 CSF2RA DLD GNG3 RAC1 LAMA3 DVL1 CLCN3 GAMT SLC35D1 SLC6A11 TXNRD1 SAP30 TUBAL3 NPC2 GRIN2C EGF METAP1 UBC ENO3 SRM IDE COL4A6 NFATC2 TYR CEP72 RAB25 IL9 SFN H2AZ2 CTSL EIF2AK3 H2BC13 TNKS2 DPYD UAP1 MOV10 PLA2G4B NLGN4X BMI1 GBF1 RAB18 LIN52 LIN7A CDKN1B PPP2CA SIGLEC6 POLR1E IRF8 SUMO3 KANK1 CD247 NRG3 GJA4 TXN SOAT2 SLC37A1 PIK3R3 PPP2CB MAML3 CCNH TRPV2 CYP24A1 NUP214 PSMF1 JAG1 POLR1B NSD3 NAA30 ERCC4 RAD50 CHEK1 LCK CDC5L ITGB1 CFHR5 GNG2 COL4A2 TRIM6 NDUFA5 PFDN6 GCKR PSMC6 CYFIP2 FOXO3 RPS13 CDK2 PSMD7 OTUD3 LRFN3 SEH1L GSTM4 PRKAR2A TRIM24 PSME2 HSPA9 NEK7 POLR2H PARP4 INO80B NRAS CDC6 CUL4A CSPG5 KCNAB2 B9D1 AP1B1 ZMYM2 ARHGEF16 TUBA3E ATP8A1 MAPK7 MCAT NUP54 RANBP2 H3C15 ARFGAP1 HSPA8 SH3GL1 KRAS YAP1 NUP153 NUP205 NEU2 ACSF2 STEAP3 MMP11 ACOT8 ACHE PPP3CB CACNG2 PSMA1 RPS25 GTF2H2 H2BC11 HSPA1L PSMD14 NTN1 FRS2 KCNS1 AMPD1 BICD1 PPP1CA VCL CNIH2 DUSP3 GNAI2 NCBP2 RIPK1 ACTR3 LAMTOR2 NDUFC2 TNRC6B HAUS4 MAPK8 APOO MLH1 EGFR CCR5 FUNDC1 SDC2 A2M NOD1 TUBA3C NKIRAS1 TRPC5 PSMD11 HELZ2 FGF22 PIK3R1 AKT2 FZD6 IKBKB CDK7 VTN PRPF19 PXN MFAP1 CACNB4 H2AC20 TAF1 NUP188 TAF12 XRCC5 H2BC12 PRKACG PSMA7 TRAPPC13 CDH11 FGF7 NUP42 LIN37 PRKACA CYP2C8 ING2 NFKB2 MUC4 NELFA RPA1 SRC CACNB3 AKR1A1 MMP13 MRPS33 NUP133 RPL22 PLA2G2A KL OXT RHOQ SEM1 PSMC4 TGFBR1 TTF1 CNKSR1 AURKA VAMP7 THOC3 MAPK10 FBXL19 H3C12 AIP CCNC CYP1A1 MIB2 HSPA5 DYNLL1 CTBP1 MAVS BAG4 UBA52 IDH3B RAE1 KCNQ3 SBF2 KLC3 RUVBL1 NUP43 IL17RD PDHA1 RABGEF1 H2AC7 THSD7B PPBP ATF2 SUFU PREX1 GNG13 MGAM MTIF3 PSMD10 PPP6R1 NCOA1 MNAT1 GTF2H1 YWHAE PRKCD MDM2 TMED2 CAVIN1 COPS2 CPNE6 AGO2 CNOT6L GALNT15 FGF5 GPC3 SLC7A9 EDN1 AURKB POLE4 APH1B LPL LOX TLR2 LNX1 HBB STX4 NUP210 INTS11 WNT8A ZP2 CETN2 SLC4A4 NUDT19 RNF4 SH3GL2 EMG1 FOLR1 TERF1 SLC3A2 HRAS RBP1 PIK3CA SLC25A4 PRDM4 TSTD1 WNT5A LTF RHBG AQP3 FCER1A GPD1 CLDN6 PDHA2 ELOVL6 MYL1 ANAPC11 PSMA6 PHC3 CST3 SLC35A1 GNG4 CHST6 RPL18 NUDC LAMTOR3 POLR2K IFNA6 ITGB6 PLCG2 PACSIN2 FKBP14 RPA3 CACNA1S KCNG4 TUBA1A HSPB2 UBE2L3 SLC7A6 CACNA1C CDK8 PTPN11 RPL21 GRIN2B TP53BP1 BTC DOCK1 FABP4 UBB HSD17B14 GPX2 RIPK2 SYDE2 MUTYH PGA4 POLH NUP107 NOP56 KPNA3 COL4A3 POLR2I MAPKAPK3 PREB H4C11 UBE2L6 KCNC2 MED13L TNFRSF13B LRP8 SLX1B GNG7 TUBB3 CYP11B2 DEFB107A RPA2 XPO1 FBXO4 TOP2A NCOA3 PSMA2 POLR1D AGO4 BRIP1 CALM1 TIMM8A DAAM1 ABL1 DGKK DHTKD1 BBS4 DEFB112 FRAT1 DSE TAS2R19 AHR FGA PSMD8 NMU HUS1 HSPG2 RYBP TRAPPC3 IRAK1 INPP4B WDR1 MAPK3 EMILIN1 RBX1 LSM10 H2BC21 ALB KPNA1 PLCB1 ELOA FGF18 GPC4 TUBB2A TPM4 SRSF3 TLE3 TOMM6 SNRPF PTK2 H2AZ1 LAMA2
Column: medi-104-e44002-s001.xlsx-Supplementary_table_6-Gene_27

Paper: PMC12384828 (part 6 of 21)
